Paper: PMC9300327
Gene lists read by software from the paper's tables and supplementary files (Rummagene). Names were converted to human gene symbols, whatever the organism studied; row order is not kept.

Column: ECAM2022-6944792.nxml--Core_targets
Caption: The core targets included TNF, JUN, IL6, STAT3, MAPK1, and MAPK3 as listed in (**Table 3**)  Core targets with related compoundsSTAT3TNFJUNIL6MAPK1MAPK3
Genes (6): MAPK3, STAT3, TNF, JUN, MAPK1, IL6
